Source: Rummagene, which extracts columns of genes from supplementary tables. Genes are given as human symbols even where the study used another organism, and not in the table's order.

Genes (60): RELT, TNFRSF1A, CD276, CD28, TNFRSF11A, TNFSF13, TNFRSF14, TNFRSF4, ICOSLG, TNFRSF11B, TNFSF14, FASLG, TNFRSF18, TNFRSF17, ICOS, TNFRSF9, TNFRSF1B, CD274, CD80, LTA, EDA2R, TNFSF10, TNFRSF25, TNFSF8, TNFSF4, CD40LG, CTLA4, LTB, CD27, TNFSF12, TNFRSF13B, TNFSF18, TNFRSF19, PDCD1, EDAR, TNFRSF21, CD86, TNFRSF10B, FAS, TMIGD2, HHLA2, TNFRSF10A, LTBR, TNF, PDCD1LG2, VTCN1, TNFSF13B, TNFRSF12A, CD40, TNFRSF8, TNFRSF10D, EDA, TNFSF15, TNFRSF6B, TNFSF11, TNFRSF13C, TNFSF9, TNFRSF10C, CD70, NGFR
Column: 41598_2022_Article_13792.nxml--Id
Caption: Figure **1**  Costimulatory moleculesTNFRSF7PD-L1B7-H3Tp44TNFRSF5TNFSF5TNFSF7B7-1B7-2CD152EDA-A1TNFRSF27EDA-A1RTNFRSF6TNFSF6B7-H5CD278B7-H2TNFSF1TNFSF3TNFRSF3TNFRSF16PD-1PD-L2TNFRSF19LCD28HTNFSF2TRAILR1TRAILR2TRAILR3TRAILR4RANKOPGFN14TACIBAFFRLIGHTRBCMAGITRTROYTNFR1TNFR2DR6DR3OX40CD304-1BBTRAILRANKLTWEAKAPRILDCR3LIGHTBAFFTL1AGITRLOX-40LCD30L4-1BB-LB7-H4

Genes (55): TNFRSF14, TNFRSF17, TNFRSF13B, TNFRSF18, CD27, TNFRSF21, LTBR, PDCD1LG2, TMIGD2, FAS, TNFSF18, TNFRSF10B, TNFRSF1A, TNFRSF8, TNFRSF6B, TNFSF15, TNFRSF19, TNFSF11, LTB, CD274, CD40LG, FASLG, ICOSLG, EDA, TNFSF13B, CD276, EDAR, TNF, TNFRSF10A, TNFRSF10D, TNFRSF10C, TNFRSF13C, CD40, TNFRSF4, TNFRSF11B, CD28, CTLA4, VTCN1, TNFSF4, RELT, TNFSF8, TNFSF12, TNFRSF11A, EDA2R, NGFR, CD80, TNFSF14, CD70, ICOS, CD86, TNFRSF1B, LTA, TNFRSF25, TNFRSF12A, TNFSF10
Column: 41598_2022_Article_13792.nxml--Aliases

Paper: PMC9200812
